Paper: PMC7072558
Source: Rummagene, which extracts columns of genes from supplementary tables. Genes are given as human symbols even where the study used another organism, and not in the table's order.

Column: biomolecules-10-00187.nxml--Ensembl_ID
Caption: were related to platelet functions. Some significantly dysregulated circRNAs were linked to platelet activation (**Table 4**)  Selection of eight significant circRNAs linked to platelet activationENSG00000071127ENSG00000113140ENSG00000127314ENSG00000136854ENSG00000141506ENSG00000142192ENSG00000164924ENSG00000196924
Genes (8): STXBP1, YWHAZ, SPARC, FLNA, RAP1B, APP, WDR1, PIK3R5
